Paper: PMC3488236
Source: Rummagene, which extracts columns of genes from supplementary tables. Genes are given as human symbols even where the study used another organism, and not in the table's order.

Column: supp_gks789_nar-02597-c-2011-File013.pdf-2-Gene
Caption: Supplementary Data
Genes (64): AATF ABLIM3 ACAD9 ATP6V1C1 C1R CFD COPS6 CSAD CXCL2 DENR DEPDC1B DOK2 DR1 DUSP8 ECM1 ENAH ERGIC3 ETS2 FBXO3 FCN2 FIGNL1 GCH1 HGS HMGN4 INTS4 IPO9 KLHL12 LIN28B LMBRD2 MAN1C1 MAP3K11 MCM5 METTL23 MME MRTO4 MS4A6A MSH2 NCAPG NCAPH OIT3 PDXK PODN PTGDS RAB40B RECQL RNPEP RPP40 RRP36 RUVBL2 SMAD2 SRGN TAF10 TAX1BP1 TBCD TEFM TMEM167A TOX3 TRIM24 UCKL1 UHMK1 UQCC2 VANGL1 YWHAB ZFP62

Column: supp_gks789_nar-02597-c-2011-File013.pdf-3-Gene
Caption: Supplementary Data
Genes (66): ACACB AHSA1 AVL9 CANT1 CDK19 CEBPD CILK1 CLCN7 CLEC4M CNTLN COX20 CXCL12 DDX41 DUT EPB41L3 F2RL1 GALE GMFB HBB IFT52 IGF2BP3 IMMP2L KIF3B KLF4 LCAT MAGEA6 MCM2 MCM3 MXRA5 MYO5C NBN NIPBL NOP9 NPY1R NT5C3B PHB1 PIGT PLCB1 PON1 PRMT5 PTK2 PTPRB PTTG1 RALY RBM22 RCCD1 RETREG2 SDS SGK2 SLC25A39 SLC46A1 SLC4A1AP SSU72 STEAP3 TARDBP TFG TFPI2 TLR4 TMEM14B TMEM68 TOP1MT TRIM24 UBAP2 UBAP2L UNKL USP38

Column: supp_gks789_nar-02597-c-2011-File013.pdf-4-Gene
Caption: Supplementary Data
Genes (64): ACP1 ALG3 ARPC1A ATAD2 AUP1 C1QB CCDC34 CLEC4G COMMD5 CRISPLD2 CXCL14 DARS2 DCN DGCR2 DVL2 EIF4A3 EIF6 FCN3 FGL2 FTCD G0S2 GPM6A HBB HELLS HIKESHI HTATIP2 IFITM1 IFT25 IL7R INTS1 INTS2 LSM8 MCM4 MRPS7 NOL7 PACS2 PDE4DIP PKMYT1 PRIM1 PSMC6 RAB29 RAMAC RBM33 SH3YL1 SLC4A1AP SLF2 SNRPC SOD2 STIP1 STOM SULF2 SUMO2 SYNCRIP TMCC1 TMOD3 TOP2A TOX3 TRIP4 TUBB2A TYW3 WDR27 ZNF623 ZNF682 ZWINT

Column: supp_gks789_nar-02597-c-2011-File013.pdf-5-Gene
Caption: Supplementary Data
Genes (68): ABCA9 ABHD12 ACER3 ADCK2 AIM2 ANGPTL4 APOBEC3B ARMC1 ATP2C1 BIRC5 CD48 CDYL CLEC4M CLTRN COX7B2 DAXX DCN DNAJB1 DTNA EFNA4 EIF2B5 FBXO6 FHL1 FMO2 GGPS1 GMEB2 GOT1 HMGN1 IDH1 IFT25 IL33 KIF2A LEF1 LUC7L3 MCM4 MED7 MED8 MKI67 MRPL20 NELFE NNMT PBLD POLDIP2 PTPRC RAD17 RGS1 RPS21 RRM2 RUVBL2 SERPINA1 SGK1 SLC35B2 SOX13 SRP14 STEAP3 STK36 TBCE TCEA1 THUMPD1 TMEM168 UQCRB USP21 USP31 VSIG4 ZFTRAF1 ZNF101 ZNF133 ZNF302

Column: supp_gks789_nar-02597-c-2011-File013.pdf-6-Gene
Caption: Supplementary Data
Genes (70): AGBL5 AKR1C1 AKR1C3 ALG8 ASF1A ASPN ATP8B1 BCL10 BCO2 C2orf68 C9 CALML4 CCNE2 CDC73 CDHR2 CHD6 CXXC1 DCN DHODH DPP4 DYNLRB1 EFCAB11 EFR3A EGFR EIF3E ERGIC2 FABP1 FARS2 FHL2 GGNBP2 GINS4 GMFG GMNN GPC3 HAMP HBB HDAC11 HIKESHI IFITM1 KCNE3 MAN1C1 MDK MEA1 MICU1 NAMPT NMT1 NUF2 OGG1 PACS2 PARP2 PDLIM5 PLAC8 PPP2R2D PUS7 RCAN1 RGS5 SERBP1 SMAD2 SMIM3 SOX13 SPIDR STX11 SVIP TMED3 TMEM47 TOPBP1 TUBB3 XPO5 ZFP36 ZNF100

Column: supp_gks789_nar-02597-c-2011-File013.pdf-7-Gene
Caption: Supplementary Data
Genes (67): AIF1 ALMS1 ATF7IP2 CCDC137 CCNB1 CCT6A CD2AP CD4 CDC42BPA CHTOP CLDN15 COMMD7 CUTA DCAF7 DIP2C DLAT DOCK8 EZR GIMAP6 GLRX GRAMD4 HGF HTATIP2 IL10RA KIF2C KLHL12 LAMA3 LZIC MAN1B1 MBNL2 MCM5 MS4A6A NARS1 NCOA6 NIPAL2 NKIRAS2 NPFFR2 NUSAP1 OGFOD3 OSBPL3 PARP2 PGBD2 PNN PPP2R5A PRMT5 PTPRS RIPOR3 ROMO1 RRM2 RTF2 SAT1 SESTD1 SSBP1 SSR1 SUPT16H SYNCRIP TET3 TMCC1 TNFSF13B TRIM22 UBE2Q2 UBE2T UBN1 VPS33B WNK1 ZGPAT ZKSCAN3

Column: supp_gks789_nar-02597-c-2011-File013.pdf-8-Gene
Caption: Supplementary Data
Genes (67): ADAMTS5 ADGRG7 AGTR1 ANAPC11 ANGEL1 ARHGEF28 C18orf21 C1RL C2orf69 C7 CAD CCNB2 CD44 CD69 CNOT4 CTTNBP2 DYNLRB1 EHMT2 ENOSF1 FAF1 FAHD2A FHL1 FLVCR1 FNTB FOS GNB1 GPAA1 GTF3C6 H2AZ2 HAUS1 HAUS3 IFT25 INHBC ITGBL1 JUN KIFC2 KLF6 KLHL21 LILRB1 MTIF2 NECAB3 NEU1 NNMT NR2C2 NR5A2 NRAS NSMCE2 PARP12 PARP2 PEG10 POLR2K RALGAPA1 RGS5 RNF213 SELL SLC26A2 SMAP1 STXBP3 SUB1 TBC1D16 TCF19 THBD TTC27 TUBB UBE2K XPO5 ZC3HC1

Column: supp_gks789_nar-02597-c-2011-File013.pdf-9-Gene
Caption: Supplementary Data
Genes (70): AARS2 ABT1 ADAMTS1 ADH1B AKAP12 APCS API5 ATAD2 AURKA C8orf33 CD151 CENPA CNKSR1 COMMD4 CSRNP1 CTSH DEPTOR DERL1 DGKZ DPT DTYMK EBNA1BP2 EED EIF3M FCN1 FCN2 GBP5 GDAP1 GFUS GPAA1 GPR34 HAO2 HEATR6 HMBS HSD17B14 IDO2 IL1RN KLHL5 LIMS1 LOXL2 LRG1 LRRC69 MAGEA12 MASP1 MGLL MRPL42 NOL11 NTPCR NUCKS1 PLGLB2 POMGNT2 PTBP2 RBM8A ROBO1 SANBR SCRIB SLC25A14 SSU72 STOM TAF1A TCIM TIMP2 TJAP1 TMEM168 TMEM209 TOX3 UBLCP1 UPF2 VCPKMT ZMYM1

Column: supp_gks789_nar-02597-c-2011-File013.pdf-10-Gene
Caption: Supplementary Data
Genes (68): ACTL6A ACY3 ADAMTS13 AGPS ASPM AXL BANF1 C6orf89 C8orf33 CALCA CCL5 CDC20 CDC37L1 CDC42EP4 CDKN2B CFHR3 CNDP1 DDR2 DHODH DIRAS3 DLAT ENAH EVI2B FAM171B FAM20A FANCF FANCI FPR1 FTCD GATD1 GFUS IRF8 LRRC57 MCM6 MED24 MIGA1 MRPS28 N4BP2L2 OGDH OIP5 OSGEPL1 OXLD1 PHGDH PILRA POLR2J2 PRKAB2 PSMC2 RALA RNF150 RNF213 SDHC SGPP1 SKP2 SLC35E3 SLCO2B1 SMAD2 SPATS2L SSX1 SSX2IP TBL3 TDO2 TMT1B TOP2A TTC4 VPS50 ZFTRAF1 ZMYM6 ZNF593

Column: supp_gks789_nar-02597-c-2011-File013.pdf-11-Gene
Caption: Supplementary Data
Genes (64): ABCB6 ANAPC7 ARHGAP44 BEX4 BPNT2 BRAT1 C1orf52 C8orf82 CEP95 CNTN3 COA7 COL6A1 COL6A2 CPSF4 CRHBP CYP17A1 DLAT DPY19L1 EIF3M F2R FAM149A FAM50A FEN1 FGF12 FGFR1 GADD45B GEM GGNBP2 GLDC HMGB2 HMMR HS1BP3 HSD17B14 IGSF3 LILRB1 MAGEA1 MDC1 MSMO1 NSFL1C OCLN PABPC1L PDCD6 PDPK1 PIR PPHLN1 PPP3R1 PTN RBM12B RBMS3 RCAN1 RFWD3 SCD SDS SLC31A2 SLCO2B1 SRRD STOML1 TIMM21 TSR3 U2SURP USP31 VPS33B ZKSCAN5 ZNF189

Column: supp_gks789_nar-02597-c-2011-File013.pdf-12-Gene
Caption: Supplementary Data
Genes (65): ACP6 ALG10B ALYREF ANO10 ARID1A ATF3 CANT1 CEBPD DAPK2 DGKA DNAJB11 DNAJC12 DNMT3B DUSP6 EIF2S2 EIF3B EIF3H EMP1 FCER1G GADD45G GGCT GSTA4 HGF HGFAC HNF1A IGFBP3 LBH LYPLA1 MAPKAPK5 MIEN1 MRPL12 MRPL45 MYPOP NOL7 NUP43 OAS2 PHF14 PIGU PIK3C2B POLA1 PRKCA QKI RAB11FIP1 RAD52 RAD54B RETREG2 RFC3 RMDN1 RNGTT RO60 RPS23 SERPINE1 SIPA1L2 SIRT7 SQLE SQSTM1 SSX2 TAF11 TMC8 TMEM14B TRIQK TSEN54 UNK ZNF160 ZPR1

Column: supp_gks789_nar-02597-c-2011-File013.pdf-13-Gene
Caption: Supplementary Data
Genes (70): AP5Z1 ARL17A ARMC1 BAG6 BSCL2 C5orf22 CA13 CDC42EP4 CISH CLCC1 COLEC11 CORO1B CPEB2 CXCL14 DYNLL1 E2F8 EIF3B ESRRG ETFDH EZH1 FBP1 FGA GNPAT IGFBP4 IL18R1 IL1RAP INMT LIMCH1 LRPPRC MAD2L2 MAGEA3 MAP3K5 MARCO METRNL MRE11 MTAP MTMR2 NAA35 NELFCD NHERF1 NME6 NSL1 PABPC1L PCYT2 PDIK1L PSMG3 PXMP4 RAD50 RIOX1 S100A12 SIGLEC1 SMYD2 SMYD3 SOWAHA SPRY2 SRGN SSX2 SSX3 SYNJ2 TAF3 TDRP TERF1 TLR4 TNKS2 TUBG2 TWF1 UBA2 USP25 WDR46 ZNF7

Column: supp_gks789_nar-02597-c-2011-File013.pdf-14-Gene
Caption: Supplementary Data
Genes (67): ABCF1 APOF AVPI1 BABAM2 BASP1 BRAP CBX3 CCNB1 CEP290 CFP CR1 CXCL12 CYBB DCAF8 DEPDC1 ENY2 HARS2 HNRNPU IGFBP3 IL1RN KANK3 KIFC2 KPNA4 LILRB2 MCM7 MIB1 MRPL47 NARF NEB NOL9 NSUN5 OXLD1 PEG3 PHF20 PIGF PLSCR4 PRELID1 PRKCB PROZ PRUNE1 PSAT1 PSMA6 PTPRC RECQL RNF187 SEC23B SERPINA3 SIGIRR SLC25A20 SLC25A40 SOCS2 SPART SPNS1 TIGD1 TIMD4 TLR8 TMEM50A TRAF7 TRIM45 TUG1 UPF3B USP22 UTP15 WWP1 ZBTB7B ZNF143 ZNF518A

Column: supp_gks789_nar-02597-c-2011-File013.pdf-15-Gene
Caption: Supplementary Data
Genes (69): ACADS ACTR6 AHNAK AIF1 ARHGEF12 BAG6 BMI1 C6orf89 CCL2 CDC37L1 CDK5RAP1 CENPU CLEC1B CWC27 CYP2C9 DPP4 DTD1 EFR3A EGLN1 ERGIC2 EZH1 FANCC FGL2 HMMR HSD17B14 IL16 ITGA9 JMJD4 JRKL KCNN2 KCTD15 KCTD20 KIF11 LRIG2 MAP3K7 MCM7 MS4A6A MTHFD2L NELFCD NFATC2IP PARPBP PCBD2 PSME2 RAB2A RHEB RRAGC SAMSN1 SAT1 SLC16A4 SLC44A5 SLFN12 SNRPB SUB1 SULF2 TMEM250 TNPO1 TRIQK TRNAU1AP UBN2 UBTD2 UBXN2B UHRF1 UQCRB VPS13B WIPF1 YEATS4 ZNF207 ZNRF2 ZWILCH

Column: supp_gks789_nar-02597-c-2011-File013.pdf-16-Gene
Caption: Supplementary Data
Genes (69): ABCC10 ABI3BP ADGRA3 ARID4B ATF5 ATL3 ATP6V1C1 AURKA BBS10 BUB1B C8G CD163 CDKN2A CFHR4 CHCHD7 CHD7 CHKA DHX34 DPH2 EFEMP2 ELF2 ELL2 ENPP5 FANCI GEMIN6 GNA12 GPM6A GRB10 HCLS1 IFI44L IMMP1L ITK JDP2 KIF3B MBNL2 MED19 METTL18 METTL5 MGST1 MRO MRPS18A NEDD1 NEDD4L NUP160 NUP205 OSMR P3H1 PDCL PDE4B PIDD1 PLRG1 PLSCR1 RBM33 RCL1 RFC4 RNF20 RRM1 SLC41A2 SLC44A5 SLIRP SUB1 TARBP1 TARP TGDS TRMT112 TUSC1 VGLL4 ZBTB40 ZNF57

Column: supp_gks789_nar-02597-c-2011-File013.pdf-17-Gene
Caption: Supplementary Data
Genes (68): ABCC5 ACOT7 AKR1C2 ANAPC5 BHLHE40 BLZF1 C17orf75 CBLL1 CD163 CDC27 CDK19 CFAP418 CHD6 CPEB3 CPNE1 CPSF3 CSF1R DCN DSN1 ELOVL1 ERI3 EXOSC4 FTCD GAS2L3 GNA14 GRB10 GTF2H2 HRAS HRCT1 HSD17B2 HSP90AB1 KHNYN L3MBTL1 LINS1 MAD2L1 MCC METTL26 MPHOSPH9 MRPS18B MYO1F NAMPT NCAPD2 NELFCD NRAS NUP37 OAF PBX1 PRNP PRPF38B PTGR3 RASSF4 RCL1 RHEB SAC3D1 SFRP1 SIGLEC1 SLBP SOCS3 SOCS7 SUGT1 TOMM70 TOR4A TP53I3 TRAPPC3 TTC31 TTL TUBB TUBG1

Column: supp_gks789_nar-02597-c-2011-File013.pdf-18-Gene
Caption: Supplementary Data
Genes (71): AGTR1 AIDA AMBRA1 BAG4 BPGM BUD23 CKAP2 CLN3 CLTA CPQ CTDSPL2 DAXX DTL DTYMK DUSP1 EIF2S1 ENG ESF1 FREM2 FRMD4B FYN G2E3 GLRX HMGN4 HSF2 ID2 ING4 JDP2 KLF13 KLRK1 KTI12 MED12 MRPS10 MRPS16 MRPS26 MYL12B NAPRT NR2F1 NSUN5 NUCLEOLIN PDGFRA PLK3 PLXDC1 PNRC1 POLE2 PPP1R16A PRKDC PYROXD2 RECQL RFK RPLP2 SHTN1 SLC25A16 SLC38A4 SLC46A3 SLCO2B1 SMYD2 SNX27 SOCS7 STAB1 TGFBR3 TMEM68 TP53INP1 TRIM37 TSEN2 TTC36 USP14 USP7 XPO5 ZFP41 ZUP1

Column: supp_gks789_nar-02597-c-2011-File013.pdf-19-Gene
Caption: Supplementary Data
Genes (68): ABHD12 AGBL5 ARHGAP15 BHLHE40 BRD8 CAV1 CBX4 CDK12 CENPW CHERP CLDN3 CLTA CMTM6 EGR1 EPS15L1 EXOSC10 FEN1 FGA FIP1L1 GADD45B GMEB2 GPAA1 HPGD HSPA12B HSPA4L IDH1 IMPDH2 KLF7 KLKB1 KMO LAPTM5 LARP1B LCMT1 MAFG MGAT4B MIF4GD MRPS22 MTX1 MYO5B NDRG3 NME3 P4HA1 PPID RAD21 RGS14 RSRC1 SAA4 SNX5 SRPX ST6GAL2 STUB1 TEFM THBD TIPIN TNPO1 TSEN54 UBAP2L UBFD1 UNC13B VARS1 VIRMA WHRN YME1L1 ZBTB35 ZFAND3 ZNF211 ZNF260 ZNF33A

Column: supp_gks789_nar-02597-c-2011-File013.pdf-20-Gene
Caption: Supplementary Data
Genes (70): ADNP AP3M2 ASPDH ASPG ATP6V1E1 ATR BYSL CBR4 CCNA2 CD52 CEP83 CH25H CLTA CNOT9 COG2 COMMD10 DNASE1L3 ECE2 FGB FTCD G3BP1 GCNT2 GPR158 GTSE1 IGF1 IMPACT ITGA9 KDM5A LBR LSM4 MAP3K9 MAP4 MIA2 MITD1 MTHFD1L NAMPT NEDD4L NPC1 NPEPL1 OLA1 OLFM1 PAIP1 PAK1 PCLAF POFUT1 PROX1 PSMA7 PUF60 PZP RAD51 RPL10L RSPO3 SFR1 SIKE1 SPTAN1 SRPK1 STC1 TBC1D31 THEMIS2 TIMCC TIMP2 TMEM47 TNPO1 TRIT1 TTF1 TULP4 WDR20 WWP1 ZCCHC9 ZFAND5

Column: supp_gks789_nar-02597-c-2011-File013.pdf-21-Gene
Caption: Supplementary Data
Genes (67): AGO1 AKAP1 BRD9 CDC25C CDKN3 CIAO1 COPS5 CTSL CYP2C9 CYTIP DAB2IP DUSP1 DZIP3 EIF3C ENTPD6 EPOR EPPK1 EXOSC4 EZH2 FAM177A1 FEZ1 FGF14 FGFR4 FNBP1L FOLR2 FXYD2 GID8 GPATCH2 HELLS ID2 IGF1 JUNB LRRC61 MFN1 MKNK2 MTOR NOSTRIN OXR1 PCLAF PDCD6 PDE4B PIAS3 PIGC PIK3CD PPP2R1B PRF1 PRICKLE2 PSME3 RBIS RBM12B RGS5 RIN3 SGO2 SHFL SLC25A18 SMAD5 SMAD9 SORBS1 SULT1C2 TAF2 TMF1 TSPAN7 TSR3 UBIAD1 UTP18 ZNF451 ZSCAN2

Column: supp_gks789_nar-02597-c-2011-File013.pdf-22-Gene
Caption: Supplementary Data
Genes (68): ADSL AKNA ANXA10 ASPA BCAP31 BEX5 BTG3 CFL1 CLDN3 CNOT9 COA6 COQ3 CRIPT CSTF2 CTSD CYGB DCK EGR1 EIF3B EPPK1 FGG FHL1 FXYD2 GKAP1 GPATCH3 H2AZ1 HSPB1 IPCEF1 ITGA6 KLHDC3 KPNB1 LST1 MAGEB2 MFSD2A MORC2 MPEG1 MUTYH NFYA PDPK1 PLOD1 PRC1 PRKAA2 PRKDC PTGDS RASD1 RCN2 RMI1 RNF8 RPL7L1 SLC43A2 SLC4A2 SMC2 STAB2 STAT3 STMN1 SVIP TLR2 TMEM100 TPR TTLL3 UTP25 VAV1 VPS35 WASF2 WDR12 WDR5 ZMAT2 ZNF678

Column: supp_gks789_nar-02597-c-2011-File013.pdf-23-Gene
Caption: Supplementary Data
Genes (68): APIP ATXN1 C15orf61 CAP2 CCHCR1 CD44 CDC6 CDC7 CLDN23 CPEB3 DSCC1 DSE EFCAB14 EMB EMG1 ERLIN1 ETFDH EXOC6 GLT8D2 GPATCH4 GRB10 H2AX HAL HLA-DRA HMOX1 HPGD HSD17B14 ID4 IFT172 INTS11 KBTBD11 KCNT2 LAMA2 LASP1 LCP2 MELK MEX3C MUTYH NLK NUDCD1 PDZD11 PLTP PRMT3 PSMD4 PTGIS PTN PURB RNASE6 RND3 SIPA1L2 SLC12A9 SMC4 SORT1 STAU2 STXBP6 TBCC TLCD1 TTC9C UBE3C UNG VCF1 VIPR1 XPO4 ZBED5 ZNF148 ZNF184 ZNF331 ZNF764

Column: supp_gks789_nar-02597-c-2011-File013.pdf-24-Gene
Caption: Supplementary Data
Genes (68): AARS2 ACACB AKAP12 ARG1 ARID1A ATF5 ATP5MF BHMT2 BPNT2 BTBD8 C7 CAPN1 CCDC47 CCL4 CD24 CD27 CD44 CDT1 CETN3 COMMD4 CTSA CYC1 DDR2 DHX30 DNAAF10 DR1 DUSP6 E4F1 EIF1AD EMC9 EOMES EPB41L3 FAM149A GINS1 GOLPH3L GTF2E1 HLA-DRA HSP90AA1 KCTD15 KLF13 LARP1 MAP2K1 MMP14 MRPL18 MRPL52 NUP133 OPLAH PFAS PSMD4 PTPRF SACK1H SERPINE1 SPC25 SSTR2 TAF9 THBS1 THY1 TMOD3 TNFAIP2 TNFSF14 TOX4 TSPAN17 UBQLN4 WDR72 ZBTB3 ZCRB1 ZFTRAF1 ZSCAN12

Column: supp_gks789_nar-02597-c-2011-File013.pdf-25-Gene
Caption: Supplementary Data
Genes (15): AKIP1 ANKRD27 CD24 DNAAF5 DNLZ FXYD6 GSS IGFBP7 NDC1 NUDT22 OAT PDGFA PDGFC SSX2IP UBE2V2

Column: supp_gks789_nar-02597-c-2011-File013.pdf-27-Unnamed_2
Caption: Supplementary Data
Genes (103): AHR AR ATF3 BIRC2 BMI1 BMP4 CAPN1 CASP3 CBL CCND1 CD40 CDK1 CDK4 CDKN1B CDKN2A CEBPB CEBPD CHD3 COPS5 CREB1 CREBBP CSF1R CTNNB1 DAXX E2F1 EED EGR1 ELK1 ENG EOMES EP300 ESR1 ETS1 EZH2 FAS FHL2 FN1 FOS GDNF GFRA1 GRB2 GSK3B HIF1A HNF1A HNF4A HSF1 HSF2 IRF8 JAK2 KDM5A KLF4 KLF6 LEF1 MAP2K7 MAP3K1 MAP3K5 MCM3 MMP12 MMP14 MMP9 MTOR MYB MYC NANOG NCOR1 NKX2-1 NR2F1 NR3C1 NR5A2 PBX1 PIAS3 POU5F1 PRNP RAF1 RAP1A RB1 RELA REST RIPK1 RUNX1 SHC1 SMAD3 SOD2 SP1 SQSTM1 SRC SRF STAT1 STAT3 SUMO1 SUMO3 SUZ12 THBS1 TNF TP53 TP63 TP73 TRIM28 TYK2 UBB VEGFA WWTR1 ZNF143

Column: supp_gks789_nar-02597-c-2011-File013.pdf-28-Unnamed_0
Caption: Supplementary Data
Genes (65): ABT1 ACACB ATAD2 ATR AXL BAG6 BCL2 BMP2 BRD8 CCL2 CDK2 CXCL5 E2F3 E2F8 EGFR ESRRA ESRRG FGL2 FOXO1 FOXO3 FOXP3 GATA1 HIPK2 HMGB2 IKBKG IL10 IL18 IL2 IL4 IL5 IRF1 JAK1 MAFG MAPKAPK5 MCM2 MCM5 MYOD1 MYOG NLK OAS2 OGG1 PAK1 POLA1 PRMT5 PROX1 PTEN PTK2 RET RUNX2 SAT1 SERTAD1 SLC26A1 SMAD5 SMARCA4 STAT4 TMF1 TRAF2 TRIM24 TTF1 UHRF1 VEGFD WNT5A XBP1 YY1 ZNF148

Column: supp_gks789_nar-02597-c-2011-File013.pdf-28-Unnamed_2
Caption: Supplementary Data
Genes (112): ABL1 ABT1 ACACB ADAMTS5 ADCYAP1 ARID1A ATAD2 ATR AXL BAG6 BCL2 BMP2 BPGM BRD8 CASP9 CBX4 CCL2 CDK2 CILK1 CSTA CSTB CXCL5 CXCL8 E2F3 E2F8 EDN1 EGFR EPOR ESRRA ESRRG FGL2 FOXO1 FOXO3 FOXP3 FYN GATA1 GATA3 GATA4 GNAS GTF2E1 HIPK2 HMGB2 HNRNPK HRAS IGF1R IKBKG IL10 IL18 IL2 IL4 IL5 IRF1 JAK1 KDR KPNA3 LGALS3 MAFG MAP2K4 MAPK7 MAPKAPK5 MCM2 MCM5 MME MYOD1 MYOG NCOA1 NCOA6 NFATC2 NLK NPM1 NRP1 OAS2 OGG1 PAK1 PGR POLA1 POU2F1 PPARGC1A PRL PRMT5 PROX1 PTEN PTK2 RAC1 RAD51 RET RPTOR RUNX2 SAT1 SERTAD1 SLC26A1 SMAD5 SMARCA4 SORT1 STAT4 SUB1 TFAP2A TGFB1 TGFBR1 TGFBR2 TMF1 TRAF2 TRIM24 TTF1 UCN UHRF1 VEGFD WNT5A XBP1 YWHAZ YY1 ZNF148

Column: supp_gks789_nar-02597-c-2011-File013.pdf-29-Unnamed_0
Caption: Supplementary Data
Genes (63): APEX1 ARID4B BMP7 BMPR1B CDC42 CRADD CTCF CXCR4 CYLD DKK1 DNMT3A DR1 E2F2 ELF1 ELF3 EPAS1 ESR2 FKBP8 FLT1 FLT4 FOXF1 GAB1 HDAC1 HDAC2 HTATIP2 ID1 IGFBP5 IL13 IL9 JDP2 KAT2B KLF13 MAP3K3 MDM2 MED12 MEF2D NCK1 NR2C2 PARK7 PAX3 PCNA PDGFA PNRC1 PRKCA QKI RBM39 SALL4 SMAD1 SMAD2 SMAD4 SMAD7 SNAI1 SOX9 SPI1 TARBP1 TBP TNFRSF1A VDR XYLT2 ZNF217 ZNF302 ZNF331 ZNF451

Column: supp_gks789_nar-02597-c-2011-File013.pdf-29-Unnamed_2
Caption: Supplementary Data
Genes (108): ADM APEX1 ARID4B ATF5 ATXN1 BCL6 BLZF1 BMP7 BMPR1B BRCA1 CD40LG CDC42 CDK19 CEBPA CENPU CRADD CRKL CTCF CXCL12 CXCR4 CYLD DKK1 DNMT3A DR1 E2F2 ELAVL1 ELF1 ELF3 EPAS1 EPO ESR2 FKBP8 FLT1 FLT4 FOXA2 FOXF1 GAB1 GABPA GATA6 GFRA2 GH1 GOT1 HAL HDAC1 HDAC2 HMGA1 HOXC13 HTATIP2 ID1 IGFBP5 IL13 IL1B IL9 IRS1 JDP2 KAT2B KLF13 LEP MAP2K1 MAP3K3 MDM2 MED12 MEF2D MYCN NCK1 NCOA2 NFATC1 NR2C2 PARK7 PAX3 PCNA PCYT2 PDGFA PENK PLK3 PNRC1 PRKACB PRKCA PTPN11 PXN QKI RBL2 RBM39 SALL4 SFPQ SMAD1 SMAD2 SMAD4 SMAD7 SMAD9 SNAI1 SOX9 SPI1 SRY SYK TAF9 TARBP1 TBP TNFRSF1A UBE2I VAV1 VDR XYLT2 ZBTB7B ZNF217 ZNF302 ZNF331 ZNF451

Column: supp_gks789_nar-02597-c-2011-File013.pdf-30-Unnamed_0
Caption: Supplementary Data
Genes (65): ARHGAP15 ASF1A BMAL1 CDC73 CDK3 CDKN2D CDYL CIITA CRK CSF1 DAPK1 DCK DNMT1 E4F1 EGF ELL2 ETV5 FOXF2 FOXP1 GSTM1 HDAC3 HMGA2 HNRNPD HOXB3 IFNB1 IL22 IRF4 KDM4A MITF MRPL28 MSH6 MSX1 MYF5 NCOR2 NEURL1 NFATC2IP NR0B2 NRIP1 P4HA1 PARP1 PAX6 PDGFRA PML PPP2R5A PRMT1 PTPN6 RIOX1 RORA RUNX3 RUVBL2 SF1 SLC38A1 SOX2 TAF1A TCF4 TIMP1 TOP1 TRADD UBTF WWP1 ZAP70 ZKSCAN3 ZNF189 ZNF207 ZNRF2

Column: supp_gks789_nar-02597-c-2011-File013.pdf-30-Unnamed_2
Caption: Supplementary Data
Genes (111): ARHGAP15 ASF1A BAX BMAL1 BRAF BTK CCNE1 CDC73 CDK3 CDKN2B CDKN2D CDYL CHEK1 CHRM3 CIITA CRK CSF1 CSNK2A1 CST3 CTBP2 CTSA CTSD CTSL CXCR1 DAPK1 DCK DNMT1 DUT E4F1 EFNA5 EGF ELL2 EPCAM ERBB2 ETV5 FOXF2 FOXP1 GLI3 GSTM1 GZMB HBEGF HDAC3 HMGA2 HNF1B HNRNPD HOXB3 HSPB1 HTT IFNB1 IL1R1 IL22 INSR IRF4 KDM4A MAP4K2 MAP4K4 MITF MKNK2 MPL MSH6 MSX1 MYF5 NCOA3 NCOR2 NELFE NEU1 NFATC2IP NFE2L2 NR0B2 NR5A1 NRIP1 NTRK1 P4HA1 PARP1 PAX6 PDGFRA PDX1 PHB1 PIN1 PITX2 PLAU PML PPP2R5A PRDM1 PRKCI PRKG1 PRMT1 PTPN6 RIOX1 RORA RUNX3 RUVBL2 SKI SLC38A1 SOX2 TAF10 TAF1A TCF4 TIMP1 TOP1 TRADD UBTF USP14 VTN WWP1 YWHAB ZAP70 ZKSCAN3 ZNF189 ZNF207 ZNRF2

Column: supp_gks789_nar-02597-c-2011-File013.pdf-31-Unnamed_0
Caption: Supplementary Data
Genes (69): ACTL6A C1QBP CAMP CDK5 CHD7 CHERP CITED2 DDX41 DMTF1 DOK1 ECE2 EGLN1 EZH1 FBXW7 FOXC1 GHR HSPA5 IGFBP2 IGFBP3 IGFBP4 IQGAP1 IRS2 KCNIP3 KIRREL3 KLF5 KLF7 KNG1 L3MBTL1 MBD1 MEF2C MELK MLST8 MRGPRX1 MTAP MTHFD1L MYF6 NEIL1 NEURL1 NR0B1 PAK3 PARP2 PAX5 PCSK6 PDGFRB PELP1 PIAS4 PPP1R8 PPP2R2D PUF60 RASSF1 SRPK1 STAT2 SUPT5H TAF11 TAF3 TCEAL1 TCP1 TIMP2 TIMP4 TRIP6 TWIST1 UBE2K UCKL1 UNG UPF2 USP25 WNT3A XPO1 ZNF593

Column: supp_gks789_nar-02597-c-2011-File013.pdf-31-Unnamed_2
Caption: Supplementary Data
Genes (114): ACTL6A AGER ATF1 BTRC C1QBP CALCA CALR CAMP CBFB CDK5 CDKN1A CHD7 CHERP CITED2 CLDN1 CLU CSF3 CSNK1A1 CXCL1 DDX41 DMTF1 DOK1 ECE2 EGLN1 EGR2 EPHB1 EZH1 F2 F2R FBXW7 FOXC1 FURIN GADD45B GHR GMFG GOLT1B GZMA HCLS1 HSPA5 IGFBP2 IGFBP3 IGFBP4 IQGAP1 IRS2 KAT5 KCNIP3 KIRREL3 KLF5 KLF7 KNG1 L3MBTL1 LIN28B LYN MAP2K2 MAP3K11 MBD1 MEF2C MELK MLST8 MRGPRX1 MTAP MTHFD1L MUTYH MYF6 NEIL1 NEURL1 NFATC4 NFE2 NR0B1 NUCLEOLIN PAK3 PARP2 PAX5 PCSK6 PDGFRB PELP1 PIAS4 PIK3CG PPP1R8 PPP2R2D PRKCD PUF60 RAP1GAP RASSF1 SFN SIN3A SIRT1 SIRT7 SRPK1 STAT2 SUPT5H TAF11 TAF3 TCP1 THOP1 TIMP2 TIMP4 TRIP6 TSC1 TWIST1 UBE2K UCKL1 UNG UPF2 USP25 VCAN VEGFB VIPR1 WNT3A XPO1 YAP1 ZBTB17 ZFP36 ZNF593

Column: supp_gks789_nar-02597-c-2011-File013.pdf-32-Unnamed_0
Caption: Supplementary Data
Genes (69): ACVRL1 ADAM17 ARPC4 ASPA AUP1 BCL11A CASP8AP2 CCR1 CDX2 CILP CLIP1 CNOT9 CRHR1 CSRNP1 CXCR2 CXXC1 DDC DNMT3B DRAP1 EDF1 ERCC6 ETS2 FABP4 GMFB GOLT1A GRK2 HCFC1 HDAC4 HES1 HGFAC HOXA2 HOXC6 HSPD1 IGFBP6 ILK ING1 IRF2 JAK3 LRP6 LRPPRC MED19 MED7 MUC1 NGF PAX8 PDE4B PLK1 PLOD1 PNRC2 RAPGEF1 RBL1 RBMS1 ROR2 SATB2 SLC2A4 SLIRP SOCS1 SOX15 SP4 TBX2 TMT1B TRAF6 TRAF7 TRRAP U2SURP UBD UBE2T UBQLN4 WNT11

Column: supp_gks789_nar-02597-c-2011-File013.pdf-32-Unnamed_2
Caption: Supplementary Data
Genes (111): ACVR1 ACVRL1 ADAM17 ALPI ARPC4 ASPA ATF6 ATXN3 AUP1 BCL11A BMPR2 CASP2 CASP8AP2 CAV1 CCR1 CDH2 CDX2 CILP CLIP1 CLTRN CNN3 CNOT9 CRHR1 CSNK2A2 CSRNP1 CTBP1 CUL4A CXCR2 CXXC1 DDC DIABLO DNMT3B DRAP1 EDF1 ELANE ERCC6 ETS2 FABP4 FASLG FBN1 GMFB GOLT1A GRK2 HCFC1 HDAC4 HES1 HGFAC HOXA2 HOXC6 HSPD1 HTRA2 IGFBP6 ILK ING1 IRF2 JAK3 JUP KRAS LEPR LRP6 LRPPRC MAP2K5 MAP3K10 MAP3K7 MAX MED19 MED7 MUC1 NF2 NGF NRAS PAX8 PDE4B PEG10 PLCG1 PLK1 PLOD1 PNRC2 POU1F1 POU2F2 POU3F1 POU3F2 PRKAA2 PRLR PTK2B RAPGEF1 RBL1 RBMS1 RICTOR ROR2 SATB2 SLC2A4 SLIRP SOCS1 SOX15 SP4 SREBF2 TBX2 TMT1B TRAF6 TRAF7 TRIM22 TRRAP TWF1 TXNIP U2SURP UBD UBE2T UBQLN4 WNT11 ZFPM1

Column: supp_gks789_nar-02597-c-2011-File013.pdf-33-Unnamed_0
Caption: Supplementary Data
Genes (62): ACY3 ADNP AKNA ATP2C1 BUD23 CDC25A CDK6 CHD6 CNOT4 COQ3 DAB2 ELF2 ENY2 ESF1 FAHD2A GFER GPI HAND2 IFIT3 JRKL L1CAM MED22 MED24 MED8 MEF2A NELFCD NFE2L1 NPRL3 P3H1 PDIK1L PHF20 PRIM1 PRMT3 PURB RAD54B RNASEH2A RNF138 S100A7 SBDS SETDB1 SOCS3 SPN SULF2 TCL1A TGM2 UBE2Q2 USP31 USP48 VGLL4 YEATS4 YME1L1 ZBTB35 ZBTB40 ZFYVE9 ZKSCAN5 ZNF101 ZNF133 ZNF160 ZNF33A ZNF57 ZNF764 ZSCAN12

Column: supp_gks789_nar-02597-c-2011-File013.pdf-33-Unnamed_2
Caption: Supplementary Data
Genes (87): ACY3 ADNP AKNA AMY2A ATP2C1 BCAR1 BUD23 CDC25A CDC6 CDK6 CHD6 CIAO1 CNOT4 COQ3 CTSH DAB2 DDIT3 DLAT ELF2 ELK4 ENY2 ESF1 FAHD2A FBXO3 GFER GPI GSK3A HAND2 HELLS IFIT3 JRKL L1CAM MAP4K3 MAP4K5 MED22 MED24 MED8 MEF2A MS4A6A NELFCD NFE2L1 NPRL3 NRP2 P3H1 PDIK1L PHF20 PIR PNN PRIM1 PRKCZ PRMT3 PURB RAD54B RNASEH2A RNF138 RRAGC S100A7 SBDS SETDB1 SOCS3 SPN SULF2 TARDBP TCF19 TCL1A TGFB3 TGM2 TSC2 TXN UBA2 UBE2Q2 USP31 USP48 VGLL4 YEATS4 YME1L1 ZBTB35 ZBTB40 ZFYVE9 ZKSCAN5 ZNF101 ZNF133 ZNF160 ZNF33A ZNF57 ZNF764 ZSCAN12

Column: supp_gks789_nar-02597-c-2011-File013.pdf-34-Unnamed_2
Caption: Supplementary Data
Genes (92): ADAMTS5 ADCYAP1 AR ARID1A ATF3 ATXN1 CASP3 CCND1 CDK1 CDKN1B CEBPA CEBPD CIITA CILK1 CTCF CTNNB1 CXCL5 CYLD DNMT1 DNMT3A DNMT3B DR1 EED ENG EOMES ESR1 ETV5 EZH2 FN1 FOS GABPA GFRA1 GTF2E1 IL13 IL1R1 IL4 JAK2 JDP2 LEF1 MAFG MAP3K5 MITF MSX1 MTOR MYB MYC MYCN NFE2L2 NLK NRP1 PAX3 PCYT2 PGR PNRC1 POU5F1 PTEN QKI RAC1 RAP1A RBL2 RELA RIPK1 RUNX1 RUNX2 SAT1 SFN SIN3A SMAD3 SMAD7 SMARCA4 SNAI1 SOX9 SQSTM1 STAT1 STAT3 STAT4 SUB1 SUMO3 TGFBR1 THBS1 TMF1 TNF TP53 TRIM24 USP14 VCAN WNT5A WWTR1 YY1 ZNF143 ZNF217 ZNRF2

Column: supp_gks789_nar-02597-c-2011-File013.pdf-35-Unnamed_0
Caption: Supplementary Data
Genes (67): ADNP AHR BAG6 BCL2 BIRC2 BMAL1 C1QBP CAMP CDK5 CILP CSF1 CSRNP1 DAB2 DAPK1 DAXX DMTF1 DRAP1 E2F1 EGR1 ELF1 ELF3 ELL2 ESRRA ETS1 ETS2 FGL2 FHL2 FOXF1 FOXF2 FOXO1 FOXO3 FOXP1 FOXP3 GRK2 GSTM1 IGFBP5 KLF4 KLF6 MCM2 MCM3 MCM5 MMP12 MRPL28 NEIL1 NKX2-1 NR2F1 OAS2 PAK3 PCSK6 PDGFA PELP1 POLA1 PPP1R8 PTK2 PTPN6 RASSF1 RET RNF138 S100A7 SLC26A1 TIMP2 TIMP4 TWIST1 UNG USP25 VEGFD ZNF451

Column: supp_gks789_nar-02597-c-2011-File013.pdf-35-Unnamed_2
Caption: Supplementary Data
Genes (102): ABL1 ADM ADNP AHR BAG6 BCL2 BIRC2 BLZF1 BMAL1 BMI1 C1QBP CAMP CBFB CDK5 CDKN2B CEBPB CILP CLU CSF1 CSF1R CSF3 CSNK1A1 CSRNP1 CTSL DAB2 DAPK1 DAXX DDIT3 DLAT DMTF1 DRAP1 E2F1 EGR1 EGR2 ELF1 ELF3 ELK1 ELL2 ERBB2 ESRRA ETS1 ETS2 FASLG FGL2 FHL2 FOXF1 FOXF2 FOXO1 FOXO3 FOXP1 FOXP3 GATA6 GRK2 GSTM1 HSPB1 IGFBP5 KLF4 KLF6 KPNA3 LEP MAP2K7 MCM2 MCM3 MCM5 MMP12 NEIL1 NKX2-1 NR2F1 OAS2 PAK3 PCSK6 PDGFA PELP1 PIK3CG POLA1 PPP1R8 PRKACB PTK2 PTK2B PTPN6 RAD51 RASSF1 RET RNF138 RPTOR S100A7 SFPQ SIRT7 SLC26A1 TFAP2A TGFBR2 TIMP2 TIMP4 TWIST1 TYK2 UBB UNG USP25 VEGFD VIPR1 YAP1 ZNF451

Column: supp_gks789_nar-02597-c-2011-File013.pdf-36-Unnamed_0
Caption: Supplementary Data
Genes (59): APEX1 ARID4B BMP2 BMP4 BRD8 CDK4 CDYL CLIP1 CRADD CRK DKK1 EGF EP300 FABP4 FBXW7 FLT4 GFER GRB2 HDAC2 HOXB3 HSF1 HSF2 ID1 IKBKG IL18 IL2 IL5 IRF1 IRF4 KDM4A MAP3K3 MBD1 MEF2A MEF2C MEF2D MMP14 MMP9 MSH6 MYF5 MYF6 MYOD1 MYOG NANOG NCOR1 PARK7 PAX8 PCNA PIAS4 PRMT1 SOD2 TAF11 TAF1A TARBP1 TIMP1 TRAF7 TRIP6 UBQLN4 WNT3A ZFYVE9

Column: supp_gks789_nar-02597-c-2011-File013.pdf-36-Unnamed_2
Caption: Supplementary Data
Genes (95): AGER APEX1 ARID4B ATXN3 BCAR1 BMP2 BMP4 BRCA1 BRD8 CBX4 CCNE1 CDK4 CDKN2A CDYL CHD3 CHRM3 CLIP1 CRADD CRK CSTA CSTB CTBP2 DKK1 EGF EP300 FABP4 FAS FBXW7 FLT4 GFER GRB2 GSK3B HBEGF HCLS1 HDAC2 HMGA1 HNF4A HOXB3 HSF1 HSF2 ID1 IKBKG IL18 IL2 IL5 IRF1 IRF4 IRS1 KDM4A LGALS3 LIN28B MAP2K4 MAP3K3 MBD1 MEF2A MEF2C MEF2D MMP14 MMP9 MSH6 MYF5 MYF6 MYOD1 MYOG NANOG NCOR1 NFATC4 PARK7 PAX8 PCNA PDX1 PIAS4 PLAU POU1F1 POU3F2 PPARGC1A PRL PRMT1 RAF1 SHC1 SOD2 SORT1 TAF11 TAF1A TARBP1 TGFB1 TIMP1 TRAF7 TRIP6 TWF1 UBQLN4 VEGFA WNT3A YWHAZ ZFYVE9

Column: supp_gks789_nar-02597-c-2011-File013.pdf-37-Unnamed_0
Caption: Supplementary Data
Genes (32): ARPC4 AXL BMPR1B CCL2 CHD6 CXCR2 HDAC1 HDAC3 IL9 KNG1 L1CAM MAPKAPK5 MDM2 NR0B2 P4HA1 PARP2 PRNP RUNX3 SATB2 SETDB1 SMAD2 SMAD4 SMAD5 SPI1 SRF STAT2 SUZ12 UBTF VDR XBP1 ZNF207 ZNF33A

Column: supp_gks789_nar-02597-c-2011-File013.pdf-37-Unnamed_2
Caption: Supplementary Data
Genes (53): ARPC4 AXL BMPR1B BRAF BTK CCL2 CHD6 CRKL CXCL12 CXCR2 ELAVL1 GMFG GNAS GSK3A GZMB HDAC1 HDAC3 IL1B IL9 KDM5A KDR KNG1 L1CAM MAPKAPK5 MDM2 NELFE NR0B2 NTRK1 P4HA1 PARP2 PRKCD PRKG1 PRNP RB1 RUNX3 SATB2 SETDB1 SKI SMAD2 SMAD4 SMAD5 SP1 SPI1 SRF SRY STAT2 SUZ12 TXN UBTF VDR XBP1 ZNF207 ZNF33A

Column: supp_gks789_nar-02597-c-2011-File013.pdf-38-Unnamed_2
Caption: Supplementary Data
Genes (87): ACACB ADM ADNP AHR APEX1 AR ARPC4 ASF1A ATAD2 ATF3 ATXN1 AXL BAG6 BAX BCL2 BMAL1 BMI1 BMP4 BRCA1 CASP3 CBFB CCND1 CDKN2A CEBPA CEBPB CEBPD CHRM3 CILK1 CSF1R CSRNP1 CTNNB1 CTSL CXCR4 DDIT3 EGR1 EP300 ESR1 ESRRA ESRRG ETS1 FABP4 FOS FOXO1 FOXP1 GMFG GOT1 HDAC2 HOXB3 IGFBP5 KDR KLF4 MAP3K5 MYC NCOR1 NFATC1 NKX2-1 NR0B2 NR5A2 PAX3 PPARGC1A PRKACB PRKCA PTEN PTPN11 REST RUNX1 RUNX2 SFN SHC1 SMAD2 SOD2 SRC SRPK1 STAT3 TAF11 TARBP1 TCP1 TGFB1 THBS1 TMF1 TP53 TRIM24 UBQLN4 VEGFD YWHAZ YY1 ZAP70

Column: supp_gks789_nar-02597-c-2011-File013.pdf-39-Unnamed_0
Caption: Supplementary Data
Genes (60): C1QBP CAMP CDK2 CDK4 CDYL CHD7 CIITA DAPK1 DAXX DMTF1 DNMT1 EGF ELF1 ELF3 ELL2 ETS2 ETV5 EZH2 FBXW7 FGL2 FOXO3 FOXP3 GAB1 GFER GRB2 HIF1A HSF1 ID1 IL18 IL2 IL4 IL5 IL9 IRF4 JAK2 JDP2 KDM4A KLF6 KNG1 MAFG MAP3K3 MAPKAPK5 MCM2 MCM3 MDM2 MED8 MITF MMP12 MMP14 MMP9 MSH6 MSX1 MYF5 MYF6 MYOD1 MYOG NR0B1 NR2F1 PARK7 UBD

Column: supp_gks789_nar-02597-c-2011-File013.pdf-39-Unnamed_2
Caption: Supplementary Data
Genes (93): ATXN3 BLZF1 C1QBP CAMP CAPN1 CCNE1 CDK1 CDK2 CDK4 CDYL CHD7 CIITA CSF3 CSTA CSTB CTBP2 DAPK1 DAXX DMTF1 DNMT1 EGF ELAVL1 ELF1 ELF3 ELL2 ENG EOMES ERBB2 ETS2 ETV5 EZH2 FAS FASLG FBXW7 FGL2 FOXA2 FOXO3 FOXP3 GAB1 GABPA GATA4 GFER GRB2 GSK3A GSK3B GZMB HBEGF HCLS1 HIF1A HMGA1 HNF1A HNF4A HRAS HSF1 HSPB1 ID1 IL18 IL1B IL2 IL4 IL5 IL9 IRF4 JAK2 JDP2 KDM4A KLF6 KNG1 LEP LGALS3 MAFG MAP2K4 MAP2K7 MAP3K3 MAPKAPK5 MCM2 MCM3 MDM2 MED8 MITF MMP12 MMP14 MMP9 MSH6 MSX1 MYF5 MYF6 MYOD1 MYOG NR0B1 NR2F1 PARK7 UBD

Column: supp_gks789_nar-02597-c-2011-File013.pdf-40-Unnamed_2
Caption: Supplementary Data
Genes (79): ABL1 ADCYAP1 CDKN1B CDKN2A CHD3 DLAT FLT4 GTF2E1 HTATIP2 KDM5A LEF1 MTOR MYB NANOG NEIL1 NEURL1 NTRK1 P4HA1 PCNA PCSK6 PCYT2 PDGFA PELP1 PGR PIAS4 PLAU PNN POLA1 POU1F1 POU3F2 POU5F1 PRKCD PRL PRNP PTPN6 RAF1 RAP1GAP RB1 RELA RPTOR S100A7 SAT1 SFPQ SIRT7 SKI SLC26A1 SMAD7 SNAI1 SORT1 SP1 SPI1 SQSTM1 SRF SRY STAT4 SUB1 TAF1A TGFBR2 TIMP1 TIMP2 TIMP4 TNF TOP1 TTF1 TWIST1 TXN UBB UBTF USP31 VCAN VDR VEGFA WNT5A XBP1 XYLT2 YAP1 ZNF160 ZNF302 ZNF331

Column: supp_gks789_nar-02597-c-2011-File013.pdf-41-Unnamed_0
Caption: Supplementary Data
Genes (53): ACACB ARHGAP15 ARID4B BMP2 BMP7 CITED2 DKK1 DNMT1 DNMT3A DNMT3B E4F1 EED EGLN1 EGR1 EPAS1 EZH2 FGL2 FHL2 FOXF1 FOXP1 GATA1 GPI HGFAC HIF1A HOXC6 HSF1 HSF2 IGFBP2 IGFBP3 IL22 IL4 KLF13 MLST8 MTAP MTHFD1L MYC MYOD1 MYOG NANOG NEURL1 NLK NR2F1 P4HA1 PAX3 PDE4B PDGFRA PNRC1 PPP1R8 PRNP RIOX1 SOD2 SUZ12 UBD

Column: supp_gks789_nar-02597-c-2011-File013.pdf-41-Unnamed_2
Caption: Supplementary Data
Genes (85): ACACB ARHGAP15 ARID4B ATF1 ATF3 ATF6 BMI1 BMP2 BMP7 CCND1 CDKN2A CEBPD CENPU CITED2 CSF3 DKK1 DNMT1 DNMT3A DNMT3B E4F1 EED EGLN1 EGR1 EOMES EPAS1 EPCAM ESR1 EZH2 FGL2 FHL2 FN1 FOS FOXF1 FOXP1 GATA1 GATA3 GATA6 GPI HGFAC HIF1A HOXC13 HOXC6 HSF1 HSF2 HSPB1 IGFBP2 IGFBP3 IL22 IL4 KLF13 LIN28B MAP3K5 MKNK2 MLST8 MTAP MTHFD1L MYC MYOD1 MYOG NANOG NEU1 NEURL1 NLK NR2F1 P4HA1 PAX3 PCYT2 PDE4B PDGFRA PLAU PLK3 PNRC1 POU5F1 PPP1R8 PRKCI PRNP RIOX1 RUNX1 SOD2 SUB1 SUZ12 TP53 TSC1 UBD YWHAZ

Column: supp_gks789_nar-02597-c-2011-File013.pdf-42-Unnamed_0
Caption: Supplementary Data
Genes (26): MRPL28 NRIP1 PTEN QKI RBMS1 SLC26A1 SLC38A1 SMAD5 SOX15 SULF2 SUMO3 TAF1A TBP TCEAL1 TCP1 TRIM24 TWIST1 U2SURP UPF2 USP25 WNT3A WNT5A YY1 ZNF189 ZNF217 ZNRF2

Column: supp_gks789_nar-02597-c-2011-File013.pdf-42-Unnamed_1
Caption: Supplementary Data
Genes (44): BTRC CDKN1A CDKN2A CDKN2B CXCL12 DUT LEF1 MPL NRIP1 PGR PRKG1 PTEN QKI RB1 RBMS1 SIRT1 SLC26A1 SLC38A1 SMAD5 SMAD9 SOX15 SP1 SQSTM1 SULF2 SUMO3 TAF1A TBP TCP1 TGFB1 TRIM22 TRIM24 TWIST1 U2SURP UBB UPF2 USP25 VCAN WNT3A WNT5A YAP1 YY1 ZNF189 ZNF217 ZNRF2

Column: supp_gks789_nar-02597-c-2011-File013.pdf-43-ATF-3
Caption: Supplementary Data
Genes (29): CAMP CIITA DMTF1 EGR1 ELF1 ESRRA FOXP3 GFER IL18 IL2 IL4 IL5 KLF4 MDM2 MMP12 MMP9 MYC MYOD1 PCNA PTPN6 SAT1 SLC26A1 SMAD7 SNAI1 SOD2 TIMP1 TIMP2 TNF VEGFD

Column: supp_gks789_nar-02597-c-2011-File013.pdf-43-ATF3
Caption: Supplementary Data
Genes (49): CAMP CCND1 CIITA CSF1R CSF3 CTNNB1 DDIT3 DMTF1 EGR1 ELAVL1 ELF1 ESRRA FASLG FOXP3 GFER GZMB HBEGF HSPB1 IL18 IL1B IL2 IL4 IL5 KLF4 MDM2 MMP12 MMP9 MYC MYOD1 NTRK1 PCNA PCYT2 PGR PLAU POU1F1 PRL PTPN6 SAT1 SLC26A1 SMAD7 SNAI1 SOD2 TGFB1 THBS1 TIMP1 TIMP2 TNF VEGFA VEGFD

Column: supp_gks789_nar-02597-c-2011-File013.pdf-44-DNMT1
Caption: Supplementary Data
Genes (20): ARHGAP24 BMP2 BMPR1B CIITA DKK1 DNMT3A DNMT3B FOXP1 HOXD13 IFNG IL13 IL4 MRPL28 MYC NANOG PAX3 PTEN RASSF1 RUNX3 WNT3A

Column: supp_gks789_nar-02597-c-2011-File013.pdf-44-DNMT1_1
Caption: Supplementary Data
Genes (31): BMP2 BMPR1B CCND1 CDKN2A CDKN2B CEBPD CIITA CXCL12 DKK1 DNMT3A DNMT3B ESR1 FOXP1 HOXD13 IFNG IL13 IL4 LEF1 MYC NANOG PAX3 PGR POU5F1 PRKACB PTEN RASSF1 RUNX3 SFN TP53 TP73 WNT3A

Column: gks789.nxml--Mappedgene_symbol
Caption: were considered hubs, and nodes with high (top 5%) Betweenness were defined as bottlenecks (**Table 4**)  Topological properties of the top 5% objects in cluster C6 networkFOSEGR1miR-101HNF4AmiR-139-5pMYCSP1NFYALEF1ESR1TP53IGF-1KLF4CEBPDmiR-199a-3pRELAERK1/2EZH2ARJAK2SRCMAP3K1NCOR1STAT3CDKN2AMTORSUZ12CASP3IRF8UBBNR5A2ATF3Cathepsin LZNF143
Genes (28): AR ATF3 CASP3 CDKN2A CEBPD EGR1 ESR1 EZH2 FOS HNF4A IRF8 JAK2 KLF4 LEF1 MAP3K1 MTOR MYC NCOR1 NFYA NR5A2 RELA SP1 SRC STAT3 SUZ12 TP53 UBB ZNF143
